Paper: PMC3019060
Gene lists read by software from the paper's tables and supplementary files (Rummagene). Names were converted to human gene symbols, whatever the organism studied; row order is not kept.

Column: JMedLife-03-396.nxml--Genes
Caption: [8]. Multiple genetic modifications have been determined in squamous cell carcinoma of the esophagus [12](**Table 3**)  Genetic modifications in squamous esophageal carcinoma (modified after Hamilton SR, Aaltonen LA, Pathology and Genetics of Tumors of the Digestive System, OMS, IACRS 2000, 11–19)DLC1FEZ1c–mycp16, p15, ARF/CDN2Cyclin D1RBTP53EGFRTOC
Genes (6): DLC1, EGFR, FEZ1, RB1, RHBDF2, TP53
